Paper: PMC4277926
Source: Rummagene, which extracts columns of genes from supplementary tables. Genes are given as human symbols even where the study used another organism, and not in the table's order.

Column: v1.xml-Table_1-Gene
Genes (6): TERT, MYC, AURKA, RAN, RCC1, PTEN
